Paper: PMC9852279
Gene lists read by software from the paper's tables and supplementary files (Rummagene). Names were converted to human gene symbols, whatever the organism studied; row order is not kept.

Column: 41419_2023_Article_5583.nxml--Gene_name
Caption: kit (EURx, Poland) with specific TaqMan probes (Thermo Fisher Scientific, USA) were used (Table **1**)  Taq-Man qRT-PCR probes listVIMGFPDSPCLDN1OCLNDESMMP-2ACTBMMP-13hGAPDH
Genes (7): CDH1, PRKAA1, PRKAA2, PRKAB1, PRKAG1, SNAI1, SNAI2

Column: 41419_2023_Article_5583.nxml--Gene_name_1
Caption: kit (EURx, Poland) with specific TaqMan probes (Thermo Fisher Scientific, USA) were used (Table **1**)  Taq-Man qRT-PCR probes listVIMGFPDSPCLDN1OCLNDESMMP-2ACTBMMP-13hGAPDH
Genes (8): ACTB, CLDN1, DES, DSP, MMP13, MMP2, OCLN, VIM
